Paper: PMC5518860
Gene lists read by software from the paper's tables and supplementary files (Rummagene). Names were converted to human gene symbols, whatever the organism studied; row order is not kept.

Column: bjc2017131x6.xlsx-Feuil1-Table_S3_oligonucleotide_primer_sequences_used_for_RSPO_and_LGR_genes_and_RSPO_fusion_transcripts_quantification
Caption: Click here for additional data file
Genes (7): LGR4, LGR5, LGR6, RSPO1, RSPO2, RSPO3, RSPO4

Column: bjc2017131a.nxml--Genes
Caption: Wnt/β-catenin pathway activity (P=4.8 × 10−2 for AXIN2 and P=2.4 × 10−2 for MMP7) (**Table 2**)  Relationships between RSPO/LGR gene expression and gene expression levels of different pathways of carcinogenesisStem cell pathwayCD133ALDHA1A3ALDHA1A1EMT pathwayCDH1VIMZEB1ZEB2SNAILSNAIL2TWIST1WNT/β-catenin pathwayAXIN2DKK1TCF4LEF1MMP7
Genes (13): AXIN2, CDH1, DKK1, LEF1, MMP7, PROM1, SNAI1, SNAI2, TCF4, TWIST1, VIM, ZEB1, ZEB2
